Paper: PMC12304679
Gene lists read by software from the paper's tables and supplementary files (Rummagene). Names were converted to human gene symbols, whatever the organism studied; row order is not kept.

Column: mmc1.docx-1-Antibody
Genes (5): MAD2L1, PLK1, BUB1, TTK, BUB1B
